Source: Rummagene, which extracts columns of genes from supplementary tables. Genes are given as human symbols even where the study used another organism, and not in the table's order.

Genes (26): ODC1, PKLR, PDHB, PDK1, TSC2, PIK3CA, MYC, CD274, LDHB, PFKP, ACO1, SDHD, JUN, ENO3, PRKAA2, HK3, VEGFA, RAC2, H6PD, SLC5A2, SHMT1, ERBB2, PRKCB, PDP2, EGLN1, IKBKB
Column: fonc-09-00686.nxml--Gene
Caption: total proteins from eight tumors per group were analyzed for phosphorylated mTOR (phosphorylated at S**2**)  Differentially expressed genes in LCC9 tumors in response to vehicle, CB-839, everolimus or the combinationEGLN1ENO3PIK3CAPDP2PKLRPDK1RAC2SLC5A2HK3MYCVEGFAACO1ERBB2LDHBPDL1JUNPRKAA2TSC2PFKPIKBKBH6PDPDHBSHMT1SDHDODC1PRKCB

Paper: PMC6688514
